Gene lists read by software from the paper's tables and supplementary files (Rummagene). Names were converted to human gene symbols, whatever the organism studied; row order is not kept.

Genes (55): ACOT2 AP1M2 AQP1 ATG4D CCT6A CHCHD2 DKK1 DLX1 DNMT1 DUX4 EGFR EIF3G EYA2 FBXL7 GHSR GRK7 H2AB2 H4C6 HDAC1 HIPK3 ICAM1 ICAM3 ICAM5 ID2 IL6 ILF3 JARID2 KDM1A KDM1B KDM2A KDM3B KDM4A KMT2A KMT2B KRI1 LANCL2 MRPS17 NIPSNAP2 NUPR2 OXCT2 P2RY11 PPAN-P2RY11 PSPH SEC61G SIRT1 SIRT5 SLC44A2 SUMF2 TMT1A VOPP1 VSTM2A WNT3A WT1 ZNF154 ZNF713
Column: fonc-10-576362.nxml--Unnamed_0
Caption: the occupancy of MeCP2 along the promoters of target genes. The primers listed in **Table 2**  ChIP-PCR Primers used in the current studyChIP-PCRACOT2AP1M2AQP1ATG4DCCT6ACHCHD2DKK1DLX1DNMT1DUX4EGFREIF3GEYA2FBXL7GBASGHSRGRK7H2AFB2HDAC1HIPK3HIST1H4FICAM1ICAM3ICAM5ID2IL6ILF3JARID2KDM1AKDM1BKDM2AKDM3BKDM4AKMT2AKMT2BKRI1LANCL2METTL7AMRPS17NUPR1LOXCT2P2RY11PPAN-P2RY11PSPHSEC61GSIRT1SIRT5SLC44A2SUMF2TCEB3CTCEB3CL2VOPP1VSTM2AWNT3AWT1ZNF154ZNF713

Paper: PMC7758440
